Paper: PMC5627056
Gene lists read by software from the paper's tables and supplementary files (Rummagene). Names were converted to human gene symbols, whatever the organism studied; row order is not kept.

Column: rsob-7-170152.nxml--gene
Caption: non-coding tumour suppressor genes whose epigenetic inactivation gives rise to proliferative advantages (listed in **table 1**)  Coding and non-coding genes silenced in cancer14-3-3 σApaf-1APCATMBAXBIMBRCA1CADM1Casp 8CBSCDH11CDO1CHK2CXXC4DACH1DACT2DERL3DNA-PKcDR4DUSP1ERCC1FADDFASRGP3GSHACE1HHIPHIC1HOXA10ITGA2ITGA5KISS1KLF4Ku80Let-7aMAT1MBD4MGMTmiR-124amiR-129miR-137miR-145miR-200miR-214miR-345miR-34amiR-373miR-375miR-7miR-9miR1-1MLH1MTHFRNDRG2NEIL1NKD2Notch LNotchRNUDT16OGG1OLFM4P14/ARFP15INK4b/CDKN2BP16INK4a/CDKN2APLCD1PTCDPTPRRRAD23BRAD51RAD51BRASSF1RB1RECKReprimoRIPK3ROR2SFRP1SFRP2SFRP3SLFN11SOD2SOX1SPINT2SRBCTFPI-2TMS1/ASCTP53TG1TSC1/TSC2VHLWIF1WNT5AWNT7AWRNXPCXRCC3ZIC1ZIC4
Genes (62): APC, ATM, BAX, BCL2L11, BRCA1, CADM1, CBS, CDH11, CDO1, CHEK2, CXXC4, DACH1, DACT2, DERL3, DUSP1, ERCC1, FADD, FRZB, HACE1, HHIP, HIC1, HOXA10, ITGA2, ITGA5, KISS1, KLF4, MBD4, MGMT, MLH1, MTHFR, NDRG2, NEIL1, NKD2, NUDT16, OGG1, OLFM4, PLCD1, PTPRR, RAD23B, RAD51, RAD51B, RASSF1, RB1, RECK, RIPK3, ROR2, SFRP1, SFRP2, SLFN11, SOD2, SOX1, SPINT2, TFPI2, VHL, WIF1, WNT5A, WNT7A, WRN, XPC, XRCC3, ZIC1, ZIC4
